Source: Rummagene, which extracts columns of genes from supplementary tables. Genes are given as human symbols even where the study used another organism, and not in the table's order.

Genes (10): RRAGD, PRAG1, TPPP, FGF5, SDCCAG8, PRKAG2, OVOL1, ACVR2B, SPATA7, GGT7
Column: 41467_2024_Article_54483.nxml-Table_3-Unnamed_1

Genes (10): SDCCAG8, UMOD, PRKAG2, RRAGD, UNCX, FGF5, SLC34A1, TPPP, SLC22A2, CPS1
Column: 41467_2024_Article_54483.nxml-Table_4-Gene

Genes (370): TPCN2, ZFP36L2, MRPS30, ASTN2, BIN3, MITF, PHLPP2, NDC1, U2SURP, KCNQ1, SLC45A4, KNG1, OR4C46, PPM1J, HGFAC, SORL1, HES1, SUPT3H, FAIM2, SLC6A13, TTN, SLC15A2, PTPN14, SLC52A1, MAPRE2, GAB2, PTPN3, QSOX2, MYPN, PLCB1, TFCP2L1, NDRG1, CA2, DAG1, ANKRD28, CDC14A, OR52H1, ACVRL1, ANKRD9, CERS2, TFEB, KCNG4, RRAGD, ACVR2B, WNT9B, INS-IGF2, SLC47A1, AMPD1, CAVIN4, SH3YL1, EPAS1, AKT2, ARL15, HEATR5A, EXD1, L2HGDH, USP38, VIL1, TESK2, SMG6, KBTBD2, PRRC2C, PRLHR, GRHL2, IKZF2, TRAP1, A1CF, RBM47, HOXD8, ABCA4, PLIN4, DMGDH, TANC1, ZFAT, ARMC9, PLPP3, PDLIM5, NPHS1, SLC22A2, CASZ1, GGT7, GATAD2A, LDLRAD4, E2F3, USP10, ATXN7, WBP1L, MED13L, EDEM3, TMEM239, RAB11FIP4, L3MBTL3, UGT8, LPIN3, ESS2, SPEG, SORBS1, BRD3, MMP11, CHMP1A, HOXA13, PRXL2A, PITPNC1, DACH1, HNF4A, NINJ1, RGS14, CYP24A1, PHLDA1, GLUD1, GRIFIN, MBD5, CBLB, CWH43, HOMER2, DLG1, MEIS1, CREB1, PIP5K1B, SKA2, MARK3, NPLOC4, OGDHL, MYO10, RCOR3, QSER1, CISD2, ZNF607, SVIL, TRHR, DEPTOR, POR, SHROOM3, ATP5IF1, UBASH3B, UNC5C, TBC1D8, TUB, WWP1, CSRNP1, DGAT2, NRIP1, BCAR3, PPARGC1A, RERG, RNLS, NOS3, SP2, FOXO3, A4GALT, MAP2K4, LRP2, NEB, EIF4G1, NAV3, NRG4, DCDC2, SENP2, R3HDM2, HSPA4, ETS1, CFAP57, PRAG1, GPRIN3, SLC8A1, RARB, SH2B1, HNF4G, SLC7A2, RAI14, XPC, LAMC1, FGFRL1, UBE2R2, KLF12, NCOA7, WDR41, C17orf67, PDE7A, RREB1, DCDC1, NEU1, CXCR4, UNCX, PPDPF, SYPL2, SPTBN1, RAMP3, PPFIA2, HMGCLL1, SIM1, IRF5, PIP5KL1, MAMSTR, GNAS, LARP4B, APOL3, COL18A1, PLEKHA7, ANO1, DAB2, EPB41L3, FERRY3, PPP6R2, PSPH, ABO, DENND6A, HEG1, TRIP12, CACNA1S, CEMIP, COL4A2, GPN2, PIGH, TRIM48, RGMB, ZFHX3, KRTCAP2, BDKRB2, SLC39A13, AHR, GIPC1, MIPOL1, PKHD1, LAMA5, PDE1A, BANP, SDCCAG8, EVC, TNS3, ASXL2, TRIB1, ERBB4, AGMAT, SHH, OVOL1, WDR73, NFATC1, SPATA7, NT5C1B-RDH14, ARG1, CUX1, PIK3R1, SOX6, TPPP, CAND1, WDR1, PRKCZ, MECOM, FIP1L1, KIF26B, RAPH1, SLC9A4, FUBP3, ARID5B, AK5, CHD9, ZNF468, TSPAN9, EEF1AKMT2, PPP1R3A, NUMB, NAA25, CYP26A1, RIN3, STAT3, PRKAG2, PRMT7, MACROD2, HNF1B, DPY19L4, TBX6, SND1, NQO1, IGF1R, OBSCN, TNK2, STON2, RAB2A, ZNF641, SLC1A7, FARSA, ATF7, ABLIM3, PSD4, PKD1, INSIG2, SIGIRR, PFKFB2, PLEC, EPB41L2, SCAF8, CALCRL, PCK1, CRCP, KLHDC7A, ADGRV1, SYN2, DAPK3, STC1, PLEKHA1, DCUN1D4, SLC60A1, TRH, MRTFA, POU2AF1, GSTA2, SLC35D1, TFDP2, MAP3K14, TGFBR2, MAFF, DDX1, DGKH, MBNL1, AAGAB, APH1B, NRG1, RBPMS, SBF2, CD34, BCL11B, BCL2L14, CLDN10, SLC14A2, JADE1, MN1, ANAPC2, UBE2H, ETNPPL, TMEM163, CPS1, RAI1, PHTF2, CBARP, CLDN14, CD58, WDR72, CGNL1, FBXL20, PTGS2, TNP1, ADK, MGMT, FOXD2, BMP4, PARD3, MARCHF3, HNF1A, SLC25A29, MED4, STAG1, MTMR3, ABCC1, PDE7B, APOE, MXI1, EYA4, TRUB1, SMAD7, GCKR, DPP8, FGF5, ZBTB16, GGNBP2, DNAJC13, SOCS2, LGALS7, KIAA1614, GRB10
Column: 41467_2024_54483_MOESM3_ESM.xlsx-SupplementaryData_1-Unnamed_4; 41467_2024_54483_MOESM4_ESM.xlsx-SupplementaryData_2-Unnamed_4; 41467_2024_54483_MOESM9_ESM.xlsx-SupplementaryData_7-Unnamed_4

Genes (15): ARL15, GGT7, RRAGD, PRKAG2, OVOL1, PRAG1, RGS14, FGF5, CPS1, DAB2, TPPP, SDCCAG8, SLC22A2, NRG4, UNCX
Column: 41467_2024_54483_MOESM5_ESM.xlsx-SupplementaryData_3-Unnamed_4; 41467_2024_54483_MOESM6_ESM.xlsx-SupplementaryData_4-Unnamed_4

Genes (18): DAB2, NUDT19, SLC34A1, CPS1, BCAS3, ARL15, SLC22A2, PRAG1, TBX2, FGF5, SDCCAG8, RRAGD, GGT7, NRG4, PRKAG2, OVOL1, TPPP, UNCX
Column: 41467_2024_54483_MOESM7_ESM.xlsx-SupplementaryData_5-Unnamed_4

Genes (15): DAB2, SLC22A2, SLC34A1, RRAGD, PRAG1, FGF5, GGT7, UNCX, SDCCAG8, PRKAG2, TPPP, ARL15, NRG4, OVOL1, CPS1
Column: 41467_2024_54483_MOESM8_ESM.xlsx-SupplementaryData_6-Unnamed_9

Genes (5): SLC22A1, UMOD, OVOL1, STRA6, SLC34A1
Column: 41467_2024_54483_MOESM8_ESM.xlsx-SupplementaryData_6-Unnamed_25

Paper: PMC11579025
